Source: Rummagene, which extracts columns of genes from supplementary tables. Genes are given as human symbols even where the study used another organism, and not in the table's order.

Genes (9): ABCB1 CXCR4 MAF MARCKS POMP PSMB5 RPL5 TXN XBP1
Column: cancers-13-00951.nxml--mRNA
Caption: controls (Table 2, Figure 2A). Moreover, POMP was significantly up-regulated in bortezomib-refractory MM patients (**Table 3**)  mRNA expression in MM patients sensitive and refractory to bortezomib-based chemotherapy. The higher ΔCt value represents the lower expression of gene at mRNA levelABCB1CXCR4MAFMARCKSPOMPPSMB5RPL5TXNXBP1

Paper: PMC7956525
